Paper: PMC11782604
Source: Rummagene, which extracts columns of genes from supplementary tables. Genes are given as human symbols even where the study used another organism, and not in the table's order.

Column: 41598_2025_87444_MOESM1_ESM.docx-0-Gene
Genes (53): ADAT3, AKAP12, ALDH3A2, ANG, CASP1, CD2, CNGB3, CTHRC1, CXCL13, DCBLD1, DLC1, ELOVL2, FERMT2, FJX1, FKBP10, FZD2, GBP4, GDF6, GDPD4, GRP, GUCY1A2, GZMB, IGFBP1, LAP3, LARP6, LRFN4, MAGEH1, MAOA, METTL1, MGP, MRPS17, MSI2, NOX4, NUDT11, PPIH, PTBP1, RAI14, RBM15, RBPMS2, RECK, RNASE1, RNASE2, SEL1L3, SLC52A3, SLITRK4, SMAD5, SPC24, TAC1, TGM2, TIGIT, TMTC1, TPM2, YBX2
